Gene lists read by software from the paper's tables and supplementary files (Rummagene). Names were converted to human gene symbols, whatever the organism studied; row order is not kept.

Genes (5): CD63 CD81 CD82 CD9 PDCD6IP
Column: cells-10-02930.nxml--Exosome
Caption: high-density exosomes with density of 1.26–1.29 g/mL and size distribution < 100 nm [88]. **Table 2**  Vesicle heterogeneity in size and variability in buoyant densities in isolated sEV populationsALIXTsg101Hsc70/Hsp70FlotillinCD63CD81CD9CD82

Paper: PMC8616058
